Source: Rummagene, which extracts columns of genes from supplementary tables. Genes are given as human symbols even where the study used another organism, and not in the table's order.

Genes (61): ACADM, ACADS, ACAT1, AGR2, ALDH1A1, ANXA1, APOA4, APOC3, AVP, C4BPA, CFB, COL6A1, CXCL10, DTNBP1, FLNA, FLT3, GDF15, GPRC5A, GPX2, GSN, HSPA1A, ICAM1, IGFBP2, IGFBP3, IL10, IL11, IL1RN, IL6, ITGAV, KITLG, KRT14, KRT17, KRT23, LCN2, LGALS9C, LOXL2, LRG1, LUM, MBL2, MUC5AC, MYO1F, OLFM4, OSM, PIGR, PPBP, PROZ, PSCA, REG1B, S100A14, S100P, SERPINA1, SERPINF1, SPP1, SYCN, TFPI, THBS3, TIMP1, TNFRSF6B, TTR, TYMP, ULBP2
Column: 41389_2025_Article_547.nxml-Table_1-Biomarker

Genes (24): APP, C5, CHUK, CSF2, F2, FN1, HIF1A, HRAS, IKBKB, IL1A, IL1B, IL2, IL27, IL33, IL4, IL6R, KITLG, LEP, MAPK14, OSM, PDGFB, STAT3, TLR3, TNF
Column: 41389_2025_547_MOESM1_ESM.pdf-10-Unnamed_0

Genes (23): CCL2, CSF1, FCER1G, FGFR1, HMGB1, IGF1R, IL32, MAP2K3, MAPK8, NFAT5, NOS2, PRKCE, RAC1, RIPK1, S100A9, TAC1, TBK1, TICAM1, TLR2, TLR4, TLR5, TRAF6, TREM1
Column: 41389_2025_547_MOESM1_ESM.pdf-13-Aldose_Reductase

Genes (27): AIMP1, BTK, C1QA, CXCR4, EGFR, ELANE, FOXC1, GIP, GNAI3, IFNL1, IL26, MAOA, MAP3K1, MAPK7, MTOR, NRG1, PIN1, PRL, RNASE1, S100A7, SELP, SORL1, TIFA, TIMP1, TIRAP, TRADD, TRAF3IP2
Column: 41389_2025_547_MOESM1_ESM.pdf-14-FGF2

Genes (18): ADAM17, CCN1, CTNNB1, F2RL1, FCGR2A, FOXM1, IFIH1, IL13, IRAK4, JAK1, PTAFR, PTK2, RELB, RETN, RNASE2, STAT2, STAT4, THPO
Column: 41389_2025_547_MOESM1_ESM.pdf-15-5-O-mycolyl-beta-araf-_1-_2_-5-O-mycolyl-alpha-_araf-_1-_1_-glycerol

Genes (28): ACSL4, ADORA3, C3, CCL11, CCL5, CD28, CTSG, DOCK8, ELOVL3, ETS2, FASLG, IFI16, KCNJ10, LOXL1, MAPK3, METTL3, MRGPRX3, NFKB1, PF4, PTGER1, RIPK2, RNF138, S100A8, SMAD3, TLN1, TLR7, VEGFA, YAP1
Column: 41389_2025_547_MOESM1_ESM.pdf-16-Pam3-Cys-Ser-Lys4

Genes (23): APP, C5, CHUK, CSF2, F2, FN1, HIF1A, HRAS, IKBKB, IL1A, IL1B, IL2, IL27, IL33, IL4, IL6R, KITLG, LEP, MAPK14, OSM, PDGFB, STAT3, TLR3
Column: 41389_2025_547_MOESM1_ESM.pdf-26-Unique_upstream_regulators_in_fluid_biomarker_analysis

Genes (27): CCL2, CREB1, FCER1G, FGFR1, FOS, HMG20A, HMGB1, IGF1R, IL15, IRF3, ITGAV, JUN, MAP2K4, MAPT, MAVS, PIK3R1, PRKCE, RAC1, RIPK1, S100A9, SRC, TGM2, TICAM1, TLR4, TLR5, TNFSF12, YBX1
Column: 41389_2025_547_MOESM1_ESM.pdf-28-D-glucose

Genes (25): CREBBP, CSF1, EGFR, FGF2, FOXC1, GNAI3, IFNL1, IL32, MAOA, MAPK7, MAPK8, MTOR, NFAT5, NOS2, NRG1, PRL, S100A7, SORL1, TAC1, TBK1, TIFA, TLR2, TRAF3IP2, TRAF6, TREM1
Column: 41389_2025_547_MOESM1_ESM.pdf-29-salmonella_minnesota_R595_lipopolysaccharides

Genes (25): AIMP1, BTK, C1QA, CCN1, CXCR4, ELANE, F2RL1, FOXM1, GIP, IFIH1, IL26, JAK1, MAP3K1, PTAFR, PTK2, RELB, RETN, RNASE1, SELP, STAT2, STAT4, THPO, TIMP1, TIRAP, TRADD
Column: 41389_2025_547_MOESM1_ESM.pdf-30-PIN1

Genes (34): ACSL4, ADAM17, ADORA3, C3, CCL11, CCL5, CD28, CTNNB1, CTSG, DOCK8, ELOVL3, ETS2, FASLG, FCGR2A, IFI16, IL13, IL3, IRAK4, KCNJ10, LOXL1, MAPK3, METTL3, MRGPRX3, NFKB1, PF4, PTGER1, RIPK2, RNF138, S100A8, SMAD3, TLN1, TLR7, VEGFA, YAP1
Column: 41389_2025_547_MOESM1_ESM.pdf-31-RNASE2

Paper: PMC11830788
